Paper: PMC12790713
Gene lists read by software from the paper's tables and supplementary files (Rummagene). Names were converted to human gene symbols, whatever the organism studied; row order is not kept.

Column: mmc1.pdf-19-Unnamed_0; mmc1.pdf-20-Unnamed_0; mmc2.pdf-34-Unnamed_0; mmc2.pdf-35-Unnamed_0
Genes (11): AFP, ALB, CYP2C9, CYP3A4, DLK1, GAPDH, KRT19, SOX9, WNT2B, WNT3, WNT9A
